Paper: PMC10197637
Gene lists read by software from the paper's tables and supplementary files (Rummagene). Names were converted to human gene symbols, whatever the organism studied; row order is not kept.

Column: nihpp-2023.05.10.540233v1.nxml--Unnamed_0
Caption: CNS injury, PDGF-BB, which regulates cell growth, and IL18 were increased (Figure 1B and **Table 2**)  Maternal-fetal Luminex dyadsTNFαIL-6PDGFBBS100BIL-7IFNβIL-10CCL2VEGFCXCL13IL-1RACCL3CCL4IL-4IL-17IL-2IL-15GM-CSFIL-8CXCL9IFNγIL-12p70IL-1βCXCL11CXCL10IL-23CCL11IL-18
Genes (18): VEGFA, IL2, IL6, S100B, CCL11, IL10, IL17A, IL18, CXCL13, IL15, CXCL10, CCL3, CXCL11, CXCL9, IL4, CCL2, IL7, CCL4
